Paper: PMC12051277 (part 2 of 7)
Source: Rummagene, which extracts columns of genes from supplementary tables. Genes are given as human symbols even where the study used another organism, and not in the table's order.

Column: 12943_2025_2320_MOESM2_ESM.xlsx-S1_02_Venn_Diagram_ctrl-Unnamed_26
Genes (2141): MIB1, DAB2, SPECC1, WWTR1, VPS13D, C1orf35, NLE1, CHML, SMAD5, PDP1, CEP43, SF3B6, TBC1D22B, PHIP, DNAJC13, RCN3, ABR, ERAL1, GMIP, FERMT1, ACSF2, SMAD2, SLC12A4, TBK1, GALNT3, VPS8, HERC2, NDUFAF5, TIMP2, RPL7L1, RHOC, FHL2, LRCH3, PITPNC1, ERI1, IKBKE, TACO1, CCN1, MT-CO3, COL13A1, SUFU, GULP1, OR1M1, FAM50B, IGFBP3, SIPA1L1, USP40, ESCO2, HTATIP2, ZNF318, SIN3A, CDC42BPB, CSRP2, CUL1, DNAJC16, CMSS1, WDR37, PHF8, DPH2, POSTN, VWA8, CWF19L1, MBLAC2, RHBDD2, PECR, DPP9, HLA-B, AJUBA, RPTOR, SPTBN2, TRMT6, ASMTL, DDB2, CDC37L1, NADK2, CPSF2, ATG13, MTMR4, ARHGEF7, IRS1, ANAPC1, MROH1, NUP160, DOCK1, TENT4B, LPCAT3, TUBGCP4, DERL1, MAN1A2, PPP6C, PDLIM7, CHM, SON, QTRT2, MCCC1, NRF1, MEN1, MBLAC1, CD151, DTX3L, PODXL, ZNFX1, SLC27A4, MTNAP1, NUDT3, PHF6, NRP1, UBXN6, NRAS, SMURF2, RAP1B, FKBP15, SPCS1, TMEM70, KATNA1, RIN1, MAEA, ITM2B, VANGL1, RB1, PCID2, SH3PXD2B, PLCG1, ZBTB7A, ADAM19, RICTOR, TOR1A, TRMT61B, SH2D4A, USP32, PANX1, MED26, TSPYL5, GTPBP10, TRAPPC8, UTP4, MLH1, XRCC4, ZMIZ1, ARHGAP18, INCENP, FGB, SNX8, VPS11, AKAP12, ERCC2, RAB11FIP5, KIF2C, CD55, POLR3E, AP3S2, MRPS30, PHKG2, CDKN3, MSH3, PDCD2, RND3, CRYBG3, INTS6, CNOT3, ANTXR1, CYBC1, AAMP, PTPN14, UIMC1, NOP14, NGEF, STXBP1, TRPC5, SETX, IQSEC1, QNG1, CLCC1, PIK3CA, PARVB, DPP8, TSC2, FIP1L1, WDR48, RRAGC, KIFAP3, HACD3, PRKACB, OVCA2, PLEKHA2, TMEM106B, USP16, EFR3A, INTS3, ARL15, LGALS3BP, PAPOLA, PPM1B, BLOC1S1, CLTCL1, KIF23, FSTL1, DCAF5, ZCCHC3, RAB11FIP1, SPTLC1, HSPA1L, FBXO42, RELN, EP400, CLN6, TMEM123, DPH1, U2SURP, FNTB, DCTN4, PIK3C2A, TMCC3, BOP1, L2HGDH, HTT, SOX21, SEH1L, RAB43, LARP7, SERPINE1, TASOR2, RPF2, POLR3H, RHOT1, VARS2, COG5, FMR1, AIFM2, KIF1B, TEX10, CASP4, BNIP2, OXSM, PTK2, TMEM201, KEAP1, SMPD4, FLCN, MED23, ELOVL5, TJP2, WDR33, RPS27L, OTUD7B, SH3RF1, GCFC2, BCAS3, B3GALT6, ICMT, CARM1, KIAA1217, SKIC2, HAUS5, MCAT, FAM76A, AGRN, SHARPIN, VPS39, ORC4, WASF1, HMGN3, AP3M1, KDM1A, KNTC1, PPP1R12A, SEMA4B, HTRA1, AHCYL1, C3orf38, HLA-C, LIPA, RRAGA, ZFPL1, CRNKL1, LGALS8, FKBP14, EIF4E2, LYSMD3, METTL5, OGFOD3, ALDH3A1, HLA-A, SERPIND1, DSTYK, NUDT19, PPFIA1, RECQL4, ABCC1, HDAC2, PDLIM2, MAPK8, L3HYPDH, ZC3HC1, MYH1, HACL2, BACH1, AKAP8L, ZC3H7A, BBX, MIPEP, RASSF7, VPS33B, S100A10, ARHGEF40, E2F4, PANK4, RSBN1, BCL9, ACTR10, MTMR2, SLC19A1, RRP36, BCAR3, POLE2, ARMC9, CDS2, GCC1, PARP4, SLC35F6, FKBP9, HAUS3, HLCS, ANXA3, SLC38A2, OSBPL3, SYF2, CHMP7, CLASP1, MAPKAP1, OGFOD2, BMP8A, ASF1A, CUL2, INSIG2, NMI, MFN1, ZDHHC5, SBF1, IFIT3, NADSYN1, EEA1, PNPLA4, IFT22, ENY2, WDR75, MINDY3, CFL2, CAPN2, FOSL2, RGPD5, RBM15B, GRPEL2, AMMECR1, BNIP3, PDK1, CPVL, E2F3, IPO8, POLR1A, KIF18B, ISG20, ARMCX3, QSER1, WDFY1, PLEKHA3, UTP6, PKLR, SEC62, DCAF7, KLF10, TICAM1, CPSF4, PEX16, LRRC8A, SLMAP, LMBRD2, GLE1, SLC39A7, TNS3, NPC1, MAP4K5, TVP23B, INTS9, SMG7, HDGFL2, SLC25A19, CHAC2, SLC4A7, HIRA, RASA1, ERICH5, USP33, IKBKG, XXYLT1, SLC38A10, RPP30, FBN2, LRRC57, PARL, TTI1, DGKE, GAS2L3, SSRP1, THOC3, DICER1, CRBN, RABGGTB, NF2, WFS1, ZNF217, NT5DC2, FAM120C, C2CD5, TAB2, COG4, KYAT3, HDDC2, SEC13, MGMT, MYCBP2, CAPN7, GOPC, CTNNAL1, SP100, DDX52, CCDC137, KLHDC4, KDM3B, NAA80, RAP2C, CTPS2, KIF13B, KNL1, DOCK9, TECPR1, PGM5, GDE1, PNPLA6, PSMF1, SNX17, UBTD2, RAB23, MTMR11, ITPRID2, NIPBL, SYNJ2, AP5Z1, TTC17, PM20D2, GPN1, MAGED1, NDUFA11, SMC2, ITGA6, OIP5, SRPK2, ITPR3, KIT, PTPN6, LNPEP, MTA1, SLC29A1, RABL2A, OGFOD1, NUDT2, COL6A3, ITGA3, RBCK1, MYH10, PTPRB, ARHGAP17, PLAT, TIMM17B, DGKA, OPA1, ZC3H7B, TRO, ZKSCAN8, PEX13, USP9X, MARK3, MAP4K4, BAG5, LRWD1, CDK7, TMEM237, DNAH10, IQGAP3, EHBP1, MAGT1, SHPK, CERS6, TMEM167A, OSBPL2, RBM15, TRMT1, RAD18, LRRC20, APLF, NOC4L, SCFD2, SNX7, ADAM8, PDPR, AARSD1, EIF3A, FGA, ZNF92, PLOD1, NEGR1, ATG4B, UMAD1, EFNB2, IL18, ATG4C, SAMD4A, NECAP2, PANK2, IL6ST, QDPR, RRP9, MRPS26, ZMYM4, NFIA, SGPL1, MTMR12, AK5, SACK1H, EEFSEC, BAZ2A, BUB1B, MRPL20, RAB22A, NHLRC2, EPC1, ASCC3, KAT2A, SEPSECS, XAB2, C2orf69, ACSS2, SLC75A1, ENTPD6, CHAMP1, WDR7, KCNAB2, SUMO3, MPP3, LAS1L, DHX33, POLR3F, ZFYVE16, IFT81, CDH2, IL17RA, MGLL, POLG2, TYK2, SIRT2, DMXL1, SCCPDH, PCLO, MEAK7, HAUS2, APBB2, SMC3, CIT, RPF1, RNF40, HEATR5B, GNB1L, ARRB1, THNSL1, COX11, PTPN23, GTF2H1, PEX3, CASP2, MTA3, MOB4, EXOSC2, ABCF3, NFS1, RBMS1, MAP3K2, LXN, CTIF, BLTP3A, STX2, MAP2K4, MICAL2, AHDC1, COG8, ZNRF2, GPD2, MAN1A1, DPF3, NBN, BCL2L1, LRSAM1, CALCOCO2, DDX46, FUCA1, BCR, SEC14L2, LAMB3, WDR47, HDAC6, ATG7, PREPL, CC2D1B, MUL1, FHOD1, PAM, OSBP2, OSBPL10, FGG, QSOX2, CCNH, NOP53, MBIP, MMS19, ATF6, TM9SF4, CCDC86, IPO11, POLR2B, PHLDB2, SLC25A30, METTL1, URI1, SOD3, SHMT1, SOX6, ALKBH3, CRABP2, HTRA2, FBXO21, WAPL, NCOR1, ARAP1, COMMD2, MON2, TUT1, PACS1, HYCC1, PPWD1, SVIL, CCNK, NOMO2, ZFYVE1, PPM1H, CDC23, ZNF143, NAA16, IFT25, TOE1, PRKCI, KRR1, SMAD3, GALNT6, RBM34, PARP12, RXRB, UBE2E3, KANSL3, STT3B, RABEP2, CNBP, TTK, MTRR, PAPSS2, COMMD7, ANKMY2, SPDL1, C9, TCP11L1, UCK1, GYG1, NHS, CHIA, PIK3R4, TBL1X, ENO3, TNIP1, UBR2, SLC39A14, ACOT8, TMEM161A, PTPN2, POLR3B, HLTF, PELP1, AGPS, FTL, NMNAT1, LAMA5, AGTPBP1, RAF1, JMJD1C, MICU1, RFX1, PLEK2, TAX1BP1, KIFBP, PTAR1, SPAST, USP25, NFKB2, WASHC2A, TTC27, UBE2L6, ORC5, CCDC9, APBB1, SEMA7A, CHD4, ELMO2, C6orf120, NDUFAF3, TYSND1, TUBGCP2, DOCK5, NDUFAF7, RPP40, MAP3K5, KATNAL1, GATA6, MYO9B, HIGD1A, NAA35, TIMM22, SLIT2, CSNK1D, PAXBP1, SAFB2, RBM33, LMAN2L, PSMB9, RIOX1, RUFY2, ADISSP, GTF3C3, MAP3K7, PFKFB3, IFIT2, PRKAG1, MIB2, PHKB, IFT74, CLEC3B, ZNF346, UFSP2, CPSF1, SOX15, THOC2, RALB, PEX1, ZFHX4, ARHGEF1, MTR, ACSL1, AKT2, ISG20L2, VAV2, RAB3GAP1, RPAP1, LLGL1, PPP4R1, DDX28, CD47, TTC28, PPP3CB, ATM, SORT1, DHODH, KIN, TBC1D13, WDR55, NIBAN1, SLC25A12, NEXN, BTBD10, ARIH2, CSTF1, OPLAH, PI4KB, MMP14, NUMBL, HAUS4, SCAF4, FADS2, ATG9A, MED17, CEP170, POLR1E, DCAKD, CORO1A, SLC39A11, WDR91, FRMD6, PRPF18, RAD50, GOLGB1, ELAC2, FYTTD1, GPC1, HMG20A, PDLIM4, TBC1D17, PKNOX1, SWAP70, ADA, SLC25A32, SASS6, PTTG2, STAT2, ATP2C1, TRAPPC12, HIBCH, PRKCA, RFC1, THOC5, NFAT5, VPS33A, STEAP3, MLF1, PLXNA1, GAS2L1, UBE4B, DHX38, RAB33B, CANT1, POLR1F, RCC1L, PRR11, RNF146, HACD2, PGM2L1, JAK3, INTS10, ARFGEF1, UBE4A, METTL14, SH3D19, PXDN, DEF6, HSD17B2, ITGA5, GSK3A, STK38, ACSL4, MRPS24, LUC7L2, ROBO1, PIK3C3, TP53BP2, TRMT13, PSEN1, EFL1, TNFRSF10B, YME1L1, ZNF469, THG1L, ADNP, PPM1F, RAC2, KIF20A, HELZ, TRMT61A, CHEK1, PLIN4, SH3KBP1, EML6, SPIRE1, FCHSD2, PLK1, TGFB1I1, PISD, POFUT2, NF1, PNMA1, CNPY3, KCTD2, GOLGA2, ABCB7, MAP1S, RAB3A, GTF2H2, TMEM41A, GZF1, SRCIN1, ITCH, FNDC3B, GNE, UTRN, THRAP3, MGST3, CUX1, INTS1, TBC1D15, OSGEP, EIF3C, VPS50, RSAD1, TTC19, NR2F2, EXOC1, IGSF8, INPP5F, RUNX1, SRGAP1, COG7, LMAN1, SAPCD2, SURF6, EXOC6B, LRRC8E, NFKBIE, KDM2A, SEPTIN6, TUBAL3, GYS1, TUBGCP3, RPAP2, OBSL1, MLST8, CEP44, MICALL2, BRD4, RABGAP1, ITGA1, POLR1C, ACAD8, NOC3L, APPL2, LPCAT4, LACTB, PTGR2, EXOC3, SLC25A44, PDK2, CD164, NAV1, TMEM167B, DNAAF2, UPF3B, ECT2, YIPF4, LRP1, GBA2, SLC33A1, PDSS2, UNK, AURKA, INTS2, NUP188, DDX20, GPR180, WDR89, ISOC2, DHRS7B, DCAF6, TLK2, TMEM11, PAK1IP1, SIX4, DDX31, IBA57, GBX2, HOMER3, CDKAL1, DIS3L2, CLPTM1L, DGAT1, BRAP, MRE11, PTPRK, ALG1, VPS16, FANCD2, VPS18, SORBS3, SLTM, ULBP3, NFKBIB, CCAR1, PMM1, DTL, BCKDK, LCMT1, SMG8, ZNF703, PSMB8, FBXL18, TNRC6A, UXT, GTF2E1, ADGRF1, EPM2AIP1, MPHOSPH6, POLRMT, EPN2, C1orf52, TBC1D22A, ASB6, SLU7, CCNB2, GLB1, NBAS, AP5S1, ANKS1A, RHPN2, PPP1R21, GSDME, ZNG1A, INF2, TSEN15, KANK2, FOCAD, UBTF, MBP, NDFIP2, STAG2, CDC42EP4, ATRN, NT5E, KIF14, TRAPPC6B, RIC8B, MOB2, DNAAF10, BCL7A, USP48, PROCR, RNF123, SACS, EDEM3, SETMAR, TAF5, CCDC127, NFATC2IP, WDR46, WDR45B, TNFAIP8, NOL9, QPCTL, AKT1S1, COG6, GOLGA3, GC, PTDSS2, ERCC4, MGST1, SYMPK, TRPM4, SEPTIN8, SPATA20, PARP14, STXBP4, UBR1, RABGGTA, VAMP7, GDAP1, ATG16L1, RABIF, PRUNE1, GLYR1, SREK1IP1, PIP4K2A, HSPA13, PRPF39, FYCO1, RETSAT, ARHGAP27, KCTD10, CHID1, VRK2, MRPS10, ZNF800, VPS53, COL12A1, OGA, STK25, MKLN1, CSNK1E, RRP15, CDKN2C, TBC1D8, PLCB4, ALG9, KIF1A, WDR4, PTPRC, REEP3, ATP2B1, NOTCH2, VPS45, RPS26, KRT75, DNA2, SEPTIN10, DAPK3, BIRC6, TRIM3, GK, TPR, MED25, STARD7, EIF2B5, APOBEC3C, BCL10, VPS13C, CACUL1, WDR76, BIRC2, TRIM4, DDX54, H1-4, RNF31, FARS2, FOSL1, RAB5IF, MET, ANAPC7, RCOR1, XYLB, ASAP2, KIAA2013, RBM39, SLC35E1, PSMG1, RIOX2, STK32C, CPS1, PTCD1, MAN2A1, ASAP1, ARHGEF11, SLC38A1, TOR1B, DUSP12, AP1S2, CHD1L, NCDN, GDAP2, RP2, OXR1, ARL2, RBM25, SLC12A2, PLCL2, DPH5, NMRAL1, WDR43, TRIM47, RFX5, WIPI2, PALM2AKAP2, MACO1, SMURF1, PLAU, TNFRSF21, HOXB13, CERS5, SMPD1, TCEAL3, AKAP10, SLC30A9, TMTC3, SAV1, CEP85, FNBP1, CMIP, NAGPA, MECR, FUT8, RHOF, TOPAZ1, TFIP11, GNPDA1, POLR3A, SLC16A3, GUSB, PCYT1A, RBM4B, TRAPPC2L, STEEP1, HMMR, VPS52, NFXL1, ZNF638, SNX16, OSBPL1A, SPG21, SPNS1, SIM2, INPP4A, MAL2, CYP2U1, SH3BP5L, ALG13, METTL17, VAC14, PRMT2IP, CHD8, TBL2, SH3BGRL, LPXN, MAPRE3, CDR2L, ABCD3, CEP41, RAP2A, WASHC4, RAB2B, MT-ATP6, EXOSC7, ENOSF1, MANEAL, DAP, MCTS1, NCAPD3, NFIX, ERAP1, NGRN, ORC3, NEDD4L, DIS3, CTHRC1, PTOV1, SKP2, UBL3, MAF1, CTU2, VPS26B, POP4, CDCP1, ARIH1, TCAF1, EXOC5, TTC33, PRKAA1, EHMT2, AMDHD2, HOMER1, IMP3, ST3GAL4, RUNDC1, MID1, DGCR6L, GPAA1, SMC4, SRBD1, AP2A2, SHTN1, COL4A2, VPS41, ALDH1B1, STXBP3, ISCA1, MYO5A, GTF3C4, GPAT3, GSK3B, STK10, TRIP12, NGLY1, ERRFI1, CLP1, YTHDC2, NEMF, SLX9, CLOCK, PLPP3, FITM2, DOCK7, CYP27A1, RALGPS2, PYCARD, ARMC8, SMG1, TFB1M, THUMPD3, SKIC3, ATG2A, ITGB4, DHX57, BRCC3, CDC20, SLC25A16, PDCD11, ZBTB11, BAZ1A, RNF213, SUSD6, SERPINE2, ACAA2, ITFG1, AP3D1, CLIP1, FIBP, SIRAL1, GAPVD1, GABPB1, TAF2, MTMR6, SCRN2, PIP5K1A, MAD1L1, EIF2B3, LCP1, BMS1, NEFL, TMA16, TAP2, HARS2, SOWAHC, SUPV3L1, BICD2, RSBN1L, POLD2, GTPBP6, PRKCD, ZWILCH, DHX36, SYNGR1, SUCO, TRIP10, ARHGAP5, HPS6, PCCA, GTF2F1, RRM2B, NAA40, RBM45, MGAT2, GBF1, DVL2, DHX37, HBD, RINT1, FIGNL1, GET1, DIMT1, TRAF2, SIRPA, ACTR8, GSTM3, EHBP1L1, SRR, FADS1, HAUS7, SYNM, SLC30A7, SETD3, TRIO, ACP6, DNM1, BCKDHB, SGSM3, MAGED4, TAOK3, TBCD, IREB2, TBC1D24, HSD17B11, ZFP36L1, SLC39A9, TOP2A, FZD6, LATS1, FBXO30, LLGL2, RAB34, CP, CENATAC, CCDC22, HRAS, MBD1, ANTXR2, NRGN, VPS51, PHYH, TGIF1, PPP6R3, LSM12, TGFB2, RABGEF1, RPL36A, CD109, ZHX1, WASHC5, ZFTRAF1, NT5DC3, OAS3, NCLN, BOLA2, USP4, MND1, COG3, MTFR1L, NEDD1, PALM, VIPAS39, SLC35B2, TTN, BLOC1S3, NDUFB9, STYX, DNPEP, CRYL1, QRSL1, NISCH, AZI2, LGMN, AK6, HS2ST1, CAMSAP2, ARL5B, CIAO2B, CDC50A, MPP1, GNL2, THOC6, SMARCAL1, DCBLD2, MIS18A, R3HDM1, LCLAT1, RAB29, NDUFV3, ABHD16A, DCTN6, WWP1, GPS2, SPC25, FERMT2, HILPDA, CERS2, RTF2, FOXP1, TSLIG1, DKK1, CAV1, VKORC1, ERCC1, TTLL12, GNA11, SYVN1, SMARCA1, ETV4, BLTP3B, GTF3C5, TAF6L, NRBP1, RSL24D1, EPDR1, PTK7, RTCA, PIAS1, STK26, PDE4A, PFKP, DDX49, KIAA0586, TCIRG1, GLT8D1, CEP192, PIP4P2, MAPK9, SAMD9, ITIH3, VEZT, COG1, FBXO22, WDR70, SPRYD3, STIM2, CNTNAP1, PLG, KIAA1671, ABHD5, WDR26, FAHD2A, ATG101, DDX42, CARNMT1, MUTYH, ERF, NEDD4, PFKFB4, DDX41, PSME4, CLDND1, TRMT1L, UTP15, P4HA2, RAPH1, CDC25C, MED6, WRNIP1, NUDCD1, NVL, TOP1, NUDT12, WDR5, RAB32, CLEC16A, PTPRS, MOCS3, ARHGEF18, BAIAP2L1, FKBPL, ITSN2, DLG5, POLR3C, RNF41, RRAS, RPL35, JUND, RBM12B, CERT1, TRIT1, UTP20, SKI, FXYD5, SLC1A4, PLOD2, CCDC93, NEURL4, RBM28, LDLRAP1, HEATR3, GRK2, CIP2A, CYB561D2, EHHADH, MED1, KCTD12, KHDRBS3, EML4, NME7, STARD9, GRIPAP1, ZBTB21, ERCC3, CYRIA, MAP9, VPS13A, MTOR, ABCF1, DENND4C, PLA2G15, MYD88, PLA2G4A, TUBGCP6, JAK1, ITSN1, GALK2, PARN, NCKIPSD, LIMS1, PDE4DIP, MFAP1, WDR3, STRIP1, HDAC3, PTPRF, EXOSC1, AGPAT3, MTHFD1L, GLMN, TATDN1, PHLPP1, TLN2, NDC1, ELP2, TRAPPC10, AXL, DDX59, MRPS15, TGM2, ZGPAT, ERGIC2, RC3H2, ILRUN, PALS1, DHX16, PRORP, MYO1E, SH3BP4, ZMAT2, MORC3, RAB5A, GPRC5C, DNAJC2, EXOC8, GMPPA, PALMD, SLC7A6, KDM4B, OSBPL9, BUB1, NPEPL1, CDC16, TEAD1, PDIA5, BCS1L, LTN1, SNRNP70, TMF1, IFIT1, MBOAT2, B4GALT5, LRP10, POLA1, TNIP2, ERMP1, AIRIM, ANKRD28, CKAP2L, GSTCD, USP24, INPP1, LYAR, KCTD3, TBL3, DCAF13, SULF2, COPG2, SIAE, MAP3K20, IFRD2, GAK, MTCL1, MPRIP, MTM1, UXS1, NTN4, OPA3, TOP3A, WARS2, GNAI3, RPS6KA5, QTRT1, EMC9, FAU, SPICE1, ERBIN, SMIM11, HAT1, REPS2, STK17A, FAR2, TANK, PTER, ABCB10, HYCC2, EPB41L1, NCK1, NLN, SMYD5, FRG1, EXOSC8, FHL3, RAB28, SMN1, XIAP, TANC2, TBC1D10A, TFAP4, PDCL, HIP1, GALNT2, PLA2G7, RPUSD4, PAAF1, CAPS, RASSF8, EEF1AKMT2, WDR6, USP13, CEP76, RAI14, FBXO45, UBXN4, GFM2, KCTD5, ENPP1, TBC1D9B, THOC7, THEM6, MSTO1, SMAD4, RAB15, RIDA, OGT, EPHA2, DEK, FAM91A1, MELK, ANPEP, RUSC1, KLKB1, PREP, ODC1, RBPMS, STXBP2, CTH, ARL6IP1, PARG, TMEM38B, MAP4K3, XPO4, NDUFAF1, C2CD2, LDLR, SLC23A3, SCAF11, PRIMPOL, GNPDA2, CPQ, ADH4, ABLIM3, HDAC7, NOL10, PPIL4, GRN, RRN3, TMEM165, MXRA7, CCM2, SIPA1L3, PSMB10, HLA-E, TRIM21, SCLY, DNAJC10, GPSM1, DIAPH2, SLC35B1, LSM1, TBC1D20, TOM1L1, TIMM29, CMAS, MCOLN1, ARMH3, FST, FAM8A1, CASP8, CSNK2A2, ELL2, PIGK, PDZD8, GNL3L, UBLCP1, EIPR1, ANKRD13A, HERC4, PSMG3, MAP2K6, NCK2, UBE2O, CNOT7, CA13, RNF149, GNPAT, SPAG1, RSF1, DTNA, WDR81, FHL1, MSANTD2, CCNDBP1, MCAM, AMZ2, TRIM58, ROCK2, RRP7A, PTPN1, PRXL2B, PHKA1, AURKB, LTV1, AHCTF1, ETS1, FOXA2, PLEKHA5, BSN, RNF115, EXOG, INTS7, KPNA1, DDX51, RIPK2, ROCK1, ABHD6, YIPF5, EXOC2, CRYZL1, RRAS2, POLR2H, AKT1, MRPL48, TP53I3, STK4, IBTK, ASCC1, TAB1, OCRL, CMTM6, USP47, SCD5, DNAJC21, CPSF3, MED12, NAA30, MAPKAPK3, POTEF, RBPJ, MRC2, NFX1, IFIT5, MKRN2, JAG1, NOVA1, SLC39A6, CIAO3, TMEM254, CDC27, RBM5, TEX2, UEVLD, SCRN3, MSH6, CFAP410, LANCL2, CHST7, WNT5A, BRD8, PLAAT3, NFKB1, NMT2, CORO7, FBXW11, RECQL5, SNCAIP, MALT1, BAZ1B, UBL5, MLKL, EPB41L3, CCZ1, DOCK10, ZNRD2, AGAP3, TSEN2, ZCCHC24, INTS11, BABAM2, SELENOO, SHROOM3, EMSY, TPBG, PLTP, GABARAP, TRIP4, PDPK1, TRAM1, N4BP1, MAP3K4, EMC1, IFI16, R3HCC1L, FTSJ1, DDHD1, ZNF34, FASTKD5, METTL13, ATF2, ICAM1, POLA2, OBI1, KIF3B, AGO2, TFE3, RNF187, TUBB4A, SNX18, STK3, STK38L, KANSL2, ANGEL2, TXNL4A, PPP2R5A, CDAN1, PLP2, SEC24A, ATG2B, MB21D2, SPTLC2, GUF1, CNRIP1, CCDC9B, TRIM23, TAP1, UBR5, EMC3, TRMT2A, RPS6KA4, LPCAT1, SP6, RUFY1, GMDS, NUB1, YAE1, ORM1, UTP3, MRPL21, SCYL2, DDX55, MOV10, MAP7D1, FCHSD1, RNF214, PPOX, NEMP1, CENPQ, DCTD, METTL16, ZNHIT6, MCU, HNRNPLL, GRB10, EXD2, MRPS11, RBIS, MARK2, LAMTOR4, DSCC1, CLIP2, ACOT9, NCEH1, UBN1, ACSF3, MTERF3, GALM, CDC7, EPG5, DDX47, DDX50, CTU1, NCOR2, UPP1, SRPK1, DDHD2, MICOS13, CDK6, SYNPO, AMOTL2, POLR2G, IRAK1, TCEA2, RASSF2, KIRREL1, LMO7, BAP1, PRXL2C, HELZ2, CLGN, HSD17B7, LAMB1, SPART, PKN1, CGAS, POLD3, WDR77, FASTKD4, PDXP, SNTB2, NOPCHAP1, DCUN1D4, MISP, NUP85, APP, TTF2, ANAPC10, HEATR6, PPP4C, SPECC1L, NOL6, ATP13A1, ZMPSTE24, AMACR, TRIM38, TASOR, PLCD3, EIF5B, DUS2, KRI1, NDUFAF2, UBP1, OSBPL11, HECTD3, LRRC8C, MRTFA, PIK3R2, EPB41L2, BIN1, THOP1, RGL2, UBE3C, EDIL3, PACC1, NUFIP1, SDC4, TPRG1L, RFC5, STIL, RAB12, SLC25A40, MEX3C, ZYG11B, NR2C2, TIMM23, SLFN5, PXK, ASCC2, RILP, ANKRD40, GTF3C1, LIX1L, TM9SF2, PCBP4, OSTC, MAN1B1, CUEDC1, NCR3, PLCE1, GPX1, PRPS1, SASH1, PLEKHO2, SHOC2, ABCD1, GRK6, SELENOS, SOAT1, PIAS3, PUSL1, CCDC85C, DHX40, HCLS1, MT-ND5, HACL1, SNTB1, RAB3GAP2, NCOA4, MNAT1, AAMDC, SAMHD1, TRIM56, ARHGEF2, IL1B, LAMC2, EFNB1, TELO2, EMC10, TRABD, LRBA, RAB8B, INTS14, DNAJC11, ZBTB9, MOSPD2, PLIN2, MIOS, CDH11, ARHGAP29, COMMD1, KLHL42, STAP2, DPP4, PPP2R3A, FAR1, RAMAC, ATP2B4, PALLD, RNF14, CTBP2, ALG8, ZC3H8, IFI35, SPINDOC, LSM11, CAP2, USP3, MAPRE2, CDH24, ECD, NSD2, SLC2A1, CLASP2, ANKFY1, DDX27, PHF23, COA1, DYRK1A, PDS5B, LTBP1, PPFIA3, RBSN, EML3, LRATD2, SNX4, TBC1D23, ZNF384, RNF113A, P3H1, CCNF, POGK, UCKL1, WDR13, NOL11, ZNF444, SDF2, ENOPH1, PELO, FABP4, WWP2, EARS2, GPRC5A, H2AC4, ARFGEF2, SLCO4A1, ZMYM2, MORC2, EXOC4

Column: 12943_2025_2320_MOESM2_ESM.xlsx-S1_04_sig_and_FC_at_least_1-Unnamed_1
Genes (260): WIPF2, MMAB, HIBADH, IAH1, NUDT16, KRT10, SLAIN2, MRPL11, CRIP1, FDFT1, ERP44, ISYNA1, TGM3, PAK1, COQ9, IDH1, UBQLN1, AKR1C3, MRPS18B, KDM5C, PHF3, PTMS, ARSA, DERPC, FAM3C, ABHD11, HIKESHI, F11R, MACF1, CDSN, HSPE1, TXNRD2, SERPINB12, LCN1, KRT78, TRAPPC6A, GDF15, KRT5, LACRT, TACC3, RALGAPB, MTFR2, PFDN6, LYSMD2, ENSA, MCMBP, UBE2T, NAXE, MT-CO2, SEMG1, MDC1, C9orf40, KPRP, SMC5, SPR, STMN1, UBAP2L, PTGES, IDI1, MLF2, YBX3, S100P, MAP2, STRBP, LEMD3, PPT1, DDT, PIR, PET100, PKP3, MPDZ, S100A9, CSTA, IGFBP2, AIMP1, FKBP5, CKMT1A, MRPL13, AK2, DCXR, PCMT1, HRNR, SCO2, CALML5, GGCT, TSPYL2, TCEA1, CIMAP1A, SPINT2, ATP5PD, SNCA, SPRR3, ABHD12, MGST2, SPINT1, KRT77, ECI1, GGA1, DSC3, GSTT1, APOD, SSBP4, CRYAA, BAG1, HSPB1, PCGF2, TFAP2A, EWSR1, HDDC3, PEBP1, DMKN, COXFA4, TRPT1, DHRS11, TERF2IP, PFDN5, BRI3BP, CIAPIN1, ERGIC1, LARP4B, GOT1, PLGRKT, TBCA, KRT4, GINS3, DPM3, GEMIN8, COX7C, KRT17, DSP, CISD2, KRT14, PAXX, CLPP, KRT71, SERPINA12, COMT, VPS25, LYPLA1, DCTPP1, FAM162A, NUP42, PYM1, KRT9, VPS37A, AFP, GGPS1, HAX1, MYCBP, S100A8, SUMF2, MRM2, DCP1A, KRT1, TMUB1, DNAJC19, ATP5PO, C1orf116, P3H3, NIPSNAP1, SCARB1, HSPB6, UBE2J1, HMGB2, COPS8, LGALS7, NECTIN1, SERPINB3, NDUFA12, KRT2, AZGP1, IRGQ, HMOX1, POF1B, SCO1, H1-2, HEBP2, DAD1, CUEDC2, CNPY2, GGH, ASAH1, CD2BP2, SIGIRR, PPA2, CBS, MEPCE, FLG2, LAMP1, ACAD10, ITGB5, COX5B, SERPINA3, CTSH, NQO2, S100A2, ATP5MJ, CKAP2, KRT6A, KRT16, MPDU1, APOA4, TIPIN, DENND1A, ATP5MG, VGF, STMN2, SBSN, HBA1, UBAP2, TMED4, PBLD, EPS8L1, FLG, BCAT2, JCHAIN, FUBP1, ALDH3A2, CRELD1, CBX5, CHCHD4, SPRR1B, ATP6V1E1, JUP, HEXB, ERP29, MRPL41, DSG1, IRF2BP2, DSC1, METTL26, CTNNA1, GLO1, STOML2, ANP32E, MAOA, FLYWCH2, KRT80, SLC3A2, PAWR, FUS, SCML2, CASP14, NUDT9, CHMP2A, ZCCHC8, TRIP11, NAPA, DECR2, MTFP1, TMPO, PEG10, CLU, ARG1, TPP1, ZNF503, NUDT1, NDUFB10, ECM1, SLBP

Column: 12943_2025_2320_MOESM2_ESM.xlsx-S1_04_sig_and_FC_at_least_1-Unnamed_8
Genes (412): CPOX, HAUS8, ZNF185, HK1, MECP2, SPAG9, EEF1A1, NAT10, NOP58, CCT8, SND1, PSMB5, EIF2S3, ARPC1B, UPF1, GDI2, HSPH1, SEPTIN2, NRBF2, PRMT3, HDLBP, GNAS, DSTN, AARS2, MTAP, RBM12, HPCAL1, EIF2S2, EIF4G2, NOMO1, JUNB, CSTB, NSUN2, FBL, GART, BZW2, NCOA5, MOB3A, VDAC2, LRRC47, FASTKD2, AP2M1, HNRNPU, MRTO4, RPL27, NSF, DARS1, GSS, MAP2K2, USO1, MAPRE1, PABPC1, RPL4, CNP, DDOST, KARS1, FLII, FAH, CPNE3, PPP1CC, NMT1, HMGA1, HSP90AB1, NHERF2, TRIM25, EIF3D, SLC25A5, AASDHPPT, LTA4H, OTUD6B, KRT19, P4HA1, DECR1, ME1, KPNB1, XPO1, SH3GLB1, DTD1, GCN1, SERPINB5, ARCN1, PSMD12, TXNRD1, SEPTIN7, HSPA8, RPS7, STAT1, SNRNP200, EIF4G1, TMEM209, RARS1, POLR2E, TMX1, GPD1L, BUB3, PSMA3, VCL, MCM5, RPS27, MTREX, POM121, NOB1, USP14, COPA, SLC25A3, GPX8, PPP1R18, ZW10, PPAT, ERGIC3, NUDC, DDX39B, PNPT1, PDXK, DDX56, CLTC, DDB1, HSPA1A, GLS, CCT7, RPS18, DDX1, NIP7, SRC, EIF2D, LACTB2, RPS4X, CMBL, RPL22, ACO1, ATAD3A, MLEC, RTN4, GFUS, APEH, SRM, BYSL, PRPF19, SMG9, ANXA1, VMP1, NHERF1, P4HB, ZFAND1, PSMB6, HSD17B12, HM13, CYFIP1, PRPF6, FKBP8, ERO1A, SSB, FLNA, NIBAN2, SPATS2L, TTC1, MAD2L1, NOP56, TPD52L2, RNH1, LGALS1, CSRP1, RPL34, LARS1, EEF1D, VMA12, HPF1, MTA2, GPHN, CDC37, PGK1, IGF2BP2, TMEM9, RDH11, SUCLA2, FLNB, ZYX, TSN, MCM2, ITGB6, VIM, HOOK3, TKT, DLGAP4, CCT5, AHNAK, LRRC40, AP2S1, PABPC4, SAMM50, ARFGAP1, EIF2S1, DSG3, POLD1, PGM3, OTULIN, AHCY, ACOT7, TNPO3, EIF2B4, NIT2, ALDH1A3, NUMB, GSPT2, NQO1, MAPK14, CYRIB, DKC1, COPB1, DYNC1H1, NDRG1, HSF1, USP39, TRMT5, IKBIP, RANBP2, PPFIBP1, RIOK2, PLEC, ANXA11, ACTL6A, HSPA4, ACAP2, TK1, DBN1, EIF4G3, IMMT, CCT6A, MYO1C, PLS3, CLIC4, CSDE1, SNX6, TOMM34, LMF2, SBDS, PLIN3, RPL10A, TLN1, CHMP2B, TARS1, EMC2, HNRNPA3, ARSB, PSMB7, RPL3, PRKAR1A, PLRG1, ANXA5, ADK, GNAI2, KTN1, PPP5C, ARPC2, NUCLEOLIN, ACTN4, CORO1C, EEF1A2, DNM2, MYDGF, HSP90AA1, KRT86, SUMF1, CYB5R3, PFKL, CHMP6, RAB18, PHC2, RPS6, ITGB1, GFPT1, SF3B3, NIFK, SPTAN1, IMPA1, CD44, PXN, IQGAP1, CAB39, DDX21, SAR1A, NES, ENO1, UFD1, CKAP4, PNO1, DUS3L, RANGAP1, RCL1, GLRX3, LMNA, LMNB2, LONP1, ATIC, EEF1G, AIDA, TARS2, AIP, DNAJC9, DDX5, RAN, SMCHD1, BCAR1, U2AF1, HNRNPH2, LRPAP1, AGR2, CARS1, PRNP, TYMS, NSFL1C, ELAVL1, TIGAR, ABCE1, SNX2, ACTN1, RPL13A, PSMG2, RPL18A, PGM1, TSNAX, TCP1, RUVBL2, PSMD3, CLPB, CKAP5, EIF4A1, SEC22B, EPHX1, NFIC, ACTR3, RALY, PSMC5, OTUB1, MYH9, PSMD13, GSTP1, BZW1, MAT2A, MCM3, SYNGR2, CDK4, AMPD2, MAPKAPK2, ANXA7, TOMM70, DHX15, EHD1, NUP133, SLC25A24, FARSA, CSTF3, SCYL1, OSBP, ANXA2, PPM1A, MBOAT7, PRDX6, SRGAP2, CCT2, PRDX1, RHOG, RAD21, ZNF622, ATAD3B, HNRNPR, G6PD, PTPN12, FXR1, MTHFD1, SORD, RPL6, OLA1, SH3BGRL3, SFXN3, PKM, EPRS1, CPNE1, PRPF31, DNAJA1, KRT85, OXSR1, DDX3X, CLPTM1, PRDX4, ARF4, EIF3E, RPS9, EIF2B2, ACTR1A, RPS6KB2, SUMO1, SEC23IP, GMPPB, SMARCA5, PDCD6IP, PSMD2, YES1, POP1, HSDL2, CAP1, EIF5, EHD4, PUF60, RAC1, MVD, RUVBL1, CSE1L, RPS8, TWF1, RPL8, TBC1D5

Column: 12943_2025_2320_MOESM5_ESM.xlsx-S4_01_Venn_Diagram_22RV1-Unnamed_20
Genes (93): MT-ND2, DNM3, HLA-C, BNIP3L, HDGFL3, KRT15, CST3, OCIAD2, MYL6B, CWC22, KLK10, SERPINA3, CST5, CROCC, KRT72, GNG12, TGM5, SOX13, COA3, DDA1, GSTP1, CILP2, ID1, CD59, PTP4A2, PSAPL1, RNASE7, TREX2, TNNT3, RAI1, SUPT4H1, NCOA6, IL36G, ZNF26, CA6, CTSV, ZFAND5, BPIFA2, LCN2, C1D, FGD6, ICOSLG, ALKBH6, RNF25, ANP32E, LGALS3, KRT82, CALML3, MRPS12, HMGA1, ATG12, ARHGAP31, HP, CAPNS2, KRT12, IGFBP4, DMTN, IFT43, DGKQ, KRT25, NECTIN3, BLOC1S2, SRSF7, DST, SERPINB2, NKX3-1, RB1CC1, PVALB, SLC35A4, NPC2, PPP1R16A, CEACAM6, LENG9, VASN, NFYA, GTF2A1, PROSER2, PRR12, SCGB1D1, CRYAB, SERPINB13, BLOC1S5, CLN5, CLIC3, S100A7A, CRTC3, PTPRA, MRPL54, NUCKS1, MYOD1, ATP6V1F, CBLB, MIF4GD

Column: 12943_2025_2320_MOESM5_ESM.xlsx-S4_01_Venn_Diagram_22RV1-Unnamed_26
Genes (103): DGCR6L, DPYSL4, TRIM11, ABCD1, MAP4K4, EPB41L3, CPB2, TTC28, KDELR1, RECQL5, ANKEF1, PPP6R3, ABCC4, EEF2K, SLC38A10, DNASE1, AGPAT2, FBLL1, INPP5F, MIB2, TTC17, ITGA6, LETMD1, PRSS3, SFR1, BCL2L2, B4GALT3, RAD18, RPGRIP1L, SLC35E1, APLF, KMT2D, A1CF, ZMYM3, PKNOX1, MAP2K6, KANSL1, TMEM201, NCOA1, HACE1, PTPRK, YIF1A, GKAP1, PIMREG, CENPQ, ACTL6B, YPEL5, AKR1E2, LRP1, PUSL1, NSD1, SMIM7, ANKRD22, SLC25A16, SMAD1, SCAF8, SNRNP70, SH3BGRL, KDSR, OGFOD3, SGSM3, CLASP2, NT5E, JUND, BAZ1B, USP32, ATRN, FOXO3, DOLPP1, CENPS, LTAP1, BRD4, KCTD5, PLEKHF1, BMS1, MGAT4B, ODF2, ZFHX4, GLCE, MBP, GPRIN3, PECR, NFKBIB, CCDC127, SSRP1, NRP1, ATAD2, GET1, XPO4, EI24, BCL2L1, ELAC1, EMC10, TAMM41, TMEM41A, PASK, RECQL4, POC1A, RRAS, GRIPAP1, SGSM2, SMIM12, POTEF

Column: 12943_2025_2320_MOESM5_ESM.xlsx-S4_01_Venn_Diagram_22RV1-Unnamed_32
Genes (263): ASPM, TFAP2D, DMAC2L, R3HDM2, SELENON, LRRC42, TBC1D22B, SPRYD3, PTPN3, RPUSD3, DOCK9, PHF23, WDR59, OBI1, MEN1, MPP1, DDX11, FBXL17, DVL1, KYAT1, RMC1, NF2, UACA, FCSK, MAP2K5, RIPK2, FARP1, TARS3, ZFP36L1, IPO13, CAMSAP1, USP11, USP25, MAML1, APOBEC3B, SELENOH, RAB11A, FPGS, CDK17, NUDT2, KANSL3, HERPUD2, ATPAF2, HTATIP2, E2F1, TMEM259, RBP4, FBXO21, CHPT1, EMC9, IGHMBP2, GCSH, MOB4, ABHD3, MAP9, ANAPC10, MCOLN1, CRYBG3, MAP3K2, FRS2, ABHD5, UBE2E3, TTC13, ANGPTL4, EP300, GEN1, LAMB1, PPP1R21, RINT1, APBA1, ZNF507, FAM50B, ACTR3B, ZBTB7A, SMOC1, THG1L, GMEB1, CPNE4, LMAN2L, LRRC41, INA, MAPKAP1, COLEC12, CDC7, KRT24, UMAD1, YIPF1, ITM2C, SMCR8, OSBPL2, ATXN1L, PIK3R1, CDH17, ZHX1, RHBDD1, CUEDC1, MTERF4, NPRL3, TRPC5, ABT1, MED16, NEK1, NRBP2, KIAA0586, GNAI1, TFE3, SACK1D, THAP11, TRIM65, MTMR14, TRIM32, TNIP2, GPN3, PIK3C2A, KIF7, FUT8, COL6A3, CACUL1, KANK2, NBEAL2, PUS7L, ITGB4, SLC9A1, FAT1, AGRN, GPS2, FUNDC1, SPAG17, USP33, FKBPL, RAD50, MGST3, HOMER1, R3HDM1, H6PD, SFXN2, NCOA7, VPS8, PTPRC, TRMU, UBL5, ABCC1, CASZ1, SYNGR3, EPN3, FYCO1, BTBD2, UBR3, SRBD1, LYSMD3, CNTN1, MCRS1, KIF1C, SOX5, RALGAPA1, NEGR1, ARHGAP12, F2, LAMA5, LCOR, ERLEC1, SIX4, DPP8, HDGFL2, PTPRB, KLHL22, FLYWCH1, KLHL11, NBR1, PIAS3, ENTPD6, RUFY3, MTFR1L, RFX5, LSM1, TBC1D20, EPC1, UTRN, PEX26, MTMR4, ACD, SMPD1, TRIP10, MUTYH, TSLIG1, S100PBP, RBPJ, DENND6A, TUBE1, KLHL7, KIF13A, RBKS, RAD51AP1, ATG13, CHKA, DDHD1, CSNK1G3, KIT, ARHGAP11A, TNIP1, TFDP1, GSTA4, CFAP45, NRF1, GIGYF1, PLEKHA3, UHMK1, P2RX4, KIF1B, MMP21, HTRA1, CCHCR1, NANP, TMCO6, AP4E1, DIPK2A, MGA, DCAF10, THRAP3, MTMR2, KLF10, CDK16, XPO6, HYCC2, TMUB2, BAZ1A, PPP2R2D, LDLRAP1, SDF2, B3GALT6, COL14A1, DVL3, EIF2B5, GRN, PRKACB, ALDH2, PNPLA4, SF3B6, TYK2, ADAM22, CDC6, LONP2, ALDOB, CNNM2, APTX, CAPN15, SIK2, DNAJC21, ESRRA, BSN, PDE8A, FAN1, PAPOLG, D2HGDH, RGS3, ATF2, TAP1, MTM1, KIF15, SUPT6H, MUC5B, SH3BP5L, STXBP4

Column: 12943_2025_2320_MOESM5_ESM.xlsx-S4_01_Venn_Diagram_22RV1-Unnamed_37
Genes (86): NRM, ISG20, SLITRK6, SHPRH, CNNM3, OSTC, RP1L1, GMFG, ANXA3, GRB10, CTBP2, PTK7, FRYL, CYTH2, BTBD10, APBB2, STIL, FCF1, SMAD3, RIDA, CHML, RALYL, SEMG2, SLC25A17, FRK, WDR89, ATG2A, UBE2V2, OVCA2, SRF, EHD3, RNF149, FAM76A, PSEN1, APP, ATP2B3, IGFBP3, LRIF1, AGGF1, RNF113A, SLC12A4, CYP2U1, ASNSD1, TUBB4A, PRMT2IP, SYTL2, NRAS, COL4A2, RPS29, RAB23, DHX32, AGTRAP, TECPR1, KCTD12, GC, MAP4K3, MAPKAPK3, PRSS8, MT-ATP6, PODXL2, TRMT11, PARP9, CDKN2D, MID1IP1, ARMH3, SC5D, MAPK12, FITM2, RRAGA, SPIRE1, PLEKHA1, STEAP3, MTHFS, MMACHC, EEF1AKMT1, SMIM20, CEP43, CDKN1A, ACSL4, ATE1, RHOB, IRS1, PRB3, CUL7, FADS2, JMJD1C
